Paper: PMC8213871
Gene lists read by software from the paper's tables and supplementary files (Rummagene). Names were converted to human gene symbols, whatever the organism studied; row order is not kept.

Column: v1.xml-Table_5-Mutation
Genes (5): CSF3R FLT3 GATA2 NPM1 TP53
